Paper: PMC8426345
Gene lists read by software from the paper's tables and supplementary files (Rummagene). Names were converted to human gene symbols, whatever the organism studied; row order is not kept.

Column: Table_2.xlsx-Supplementary_Table_2-Unnamed_2
Caption: ADx-ARMS kit (Amoy Diagnostics, Xiamen, China), which is designed to identify a total of **2**  Click here for additional data file
Genes (120): SBDS, JAK1, SLIT1, CKS1B, POLD1, ASXL2, BCL11A, MMP2, H3-3A, TMPRSS2, EPHA5, FGFR1, MEF2C, PMS1, ALK, RET, KRAS, ACTG1, DNMT3A, ABCA13, CYP3A5, ARHGAP29, FMR1, TPR, EPPK1, AURKB, TGFBR1, MSH2, HRAS, FAP, LRP5, SLX4, ETV6, IMPG1, PPP1R17, RANBP2, CHD3, MUTYH, MYO3A, ANKRD30A, RPL22, GPC3, PMS2, ZIC3, CDKN2B, MDM2, SI, TAF1L, ELN, CNTN5, CSMD1, ARAF, RHOH, ATM, PRKCB, SOD2, NTRK1, MTHFR, TLR4, TCF4, IDH1, CDC73, TSHZ2, PIK3R3, PDE4DIP, MAGOH, EWSR1, LAMA2, FGF23, TGFBR2, GKN2, PLK1, ITK, RUNX1, USP6, GNAS, OPCML, ABL1, PDK1, FOXA1, KDM3B, NSD3, PAX7, NLRC3, CPS1, SETDB1, ERRFI1, FANCD2, BCOR, NF2, EMSY, BIRC2, IGSF10, PTGS1, DLC1, RAD50, NCOR2, CYBA, DPYD, TYR, PTPRK, TSC2, PABPC1, SRD5A2, H1-2, HSPA8, AFF3, BTLA, SRC, XPC, H2BC11, CTCF, CBR1, HOXA13, CD33, CACNA1D, EIF2AK3, SUCLG1, NTM, FXR1

Column: Table_2.xlsx-Supplementary_Table_2-Unnamed_3
Caption: ADx-ARMS kit (Amoy Diagnostics, Xiamen, China), which is designed to identify a total of **2**  Click here for additional data file
Genes (120): EGFR, CD5L, GLB1L3, NTRK3, TLX3, CASP8, KMT2C, PPP2R1A, XRCC1, CDH1, GRIN2A, MTRR, TAL1, CNTNAP1, ABL2, BCL11B, DCC, CYP19A1, SDHA, HSPD1, LRP1B, DMD, JAK2, SOS1, ESR1, PDGFB, OR11G2, RPTOR, CREB3L1, FN1, CBR3, ADGRA2, NCSTN, NOD1, MMP11, EZR, PLXNA1, PPARG, FASLG, IKBKE, FGF3, CTNNA1, TPM3, ING1, TYRP1, AXIN1, COL26A1, TSHZ3, SRGAP1, BUB1, WIPF1, MDM4, TGFBR3, BIRC3, SIN3A, BRCA1, IDH2, PHF6, EPHB2, ABCB1, AFF4, H3-5, PMS2, FOXL2, CDKN2C, SF1, AKT1, PBX1, VHL, MAML2, ATIC, ARHGAP35, H2BC12, FGFR2, POLE, NAP1L1, PTPRO, ARID1A, RHEB, H1-3, ITSN1, MGA, USP8, EPS15, STAG2, MYC, AGO3, RHOT1, ACTG2, NTRK2, PIP5K1A, SUCLG2, HOXA3, BLM, PRKCI, SCUBE2, VEGFA, TMEM127, KEL, SLIT2, CACNA1E, LRP6, PTGS2, CLCC1, RASA1, TCL1A, TRAF5, CSMD3, FANCG, FYN, PABPC3, CHD4, NOTCH1, ZNF217, LCP1, SMAD2, DRGX, BCL2L11, ANKRD30B, RAD51

Column: Table_2.xlsx-Supplementary_Table_2-Unnamed_4
Caption: ADx-ARMS kit (Amoy Diagnostics, Xiamen, China), which is designed to identify a total of **2**  Click here for additional data file
Genes (120): ARID1B, RSPO2, FOXP1, ATP12A, POT1, CDA, FGFR3, CHD6, HDAC1, H1-4, NOTCH2, JAK3, IDH2, BCL2A1, MED12, DNAH6, PTK2, CYP1B1, CEBPA, LRTM3, TTF1, IKZF1, H2BC17, LEF1, ZNF384, CBFB, PDILT, BRAF, MIB1, PC, EPC1, PLXNB2, BMPR2, BRCA2, BMPR1A, NOS3, WNK1, PIK3CA, TMPRSS2, TMEM132D, CNTNAP5, ACVR1B, PRKDC, FANCM, TBL1XR1, HOXA9, CSNK1A1, EPHB6, YBX1, GPX1, TGM2, KIF5B, MN1, STAT3, INHBA, FZD1, NUMA1, MAP2K1, PAG1, MUC5B, FNDC4, NDRG1, VDAC2, FAT3, KNSTRN, RAF1, ABCC1, U2AF1, DTX1, PTPRT, PPP6C, MPL, HCLS1, NAV3, ARID4B, CTNNB1, OR2T4, AXIN2, RHOA, SOX10, EIF3A, SLC16A1, ERBB2, MYCL, ACVR2A, SMAD4, LRRC7, PALB2, SDHAF2, SMAD3, PKD1L2, SRGAP3, DDX3X, FGF4, RAD51B, RET, MAML3, FGFR1, TRERF1, EXT1, APC, HSPH1, SULT1A1, ERBIN, ELAC2, ANKRD36B, F8, CDK12, RIT1, VHL, TCP11, SF3A1, JARID2, CADM2, CLDN18, IFNG, SEC31A, RASGRP1, GLI1, AHNAK

Column: Table_2.xlsx-Supplementary_Table_2-Unnamed_5
Caption: ADx-ARMS kit (Amoy Diagnostics, Xiamen, China), which is designed to identify a total of **2**  Click here for additional data file
Genes (120): CHEK1, BNC2, IKZF2, CRLF2, APEX1, TNN, INPP4A, RSPO3, ABCC11, DUSP22, H2AC6, LGALS8, WT1, MRE11, ERBB2, NUTM1, SF3A3, GLI2, TNFAIP3, CDH11, FOXA2, WNT5A, VEZF1, AR, PRAM1, PIK3CB, BCL2L11, TTL, HCN1, OR4A15, FAS, HDAC4, PRRX1, CHD8, CUL3, PER1, NCOA4, NEB, PKHD1, HOXC13, IFNGR1, MYCN, MIOS, SMC1A, H3C2, MAP3K13, RBL1, STK11, KDM5A, MLH1, FAT4, PCDH18, FAM131B, AXL, RET, TEC, ZNF521, EIF4G3, EME2, RNF213, MEN1, SMARCA4, LRRK2, FGFR4, BRAF, AKT1, JAK2, UBE2D2, CYP1A1, CLP1, NQO1, ERCC2, EPHA1, SOX17, DNAJC11, POLQ, CDK4, NUP107, CSNK1G3, TBX15, CBL, PAK1, KALRN, CILK1, GRB7, KLB, SLC1A2, MNDA, MYB, PTPRU, FGFR2, COL1A1, BRCA1, THBS1, CCNA1, ACVRL1, RAD51C, NOTCH3, SDHB, DDX5, RICTOR, SUZ12, PAX5, TRIM24, FGF6, ATP11B, SEMA3A, MAP2K2, CAMTA1, AKAP9, EXT2, ARID2, SRSF2, G3BP1, PPM1D, PTPN13, YY1AP1, NBPF1, ARNT, FUBP1

Column: Table_2.xlsx-Supplementary_Table_2-Unnamed_6
Caption: ADx-ARMS kit (Amoy Diagnostics, Xiamen, China), which is designed to identify a total of **2**  Click here for additional data file
Genes (120): VIM, NUP210, SEMA3E, TUBA3C, ELF1, CYLD, CCNB3, POLR2B, H2AC11, UBR5, PCLO, CDK6, APOBEC3B, PTPN2, COL2A1, MKI67, PGR, BRD4, CRNKL1, IGF1R, XPO1, RINT1, IFITM1, ASXL1, ADAM29, PRDM1, TBX22, ERBB3, NR1I2, INPP5D, CHEK2, PRX, SUFU, RAB35, RUNX1T1, DNM2, CAPN7, MAP2K4, ASCL4, FGFR3, UGT1A1, BPTF, CDH18, TENM3, ROBO1, FAT1, SMC1B, NFATC4, CSNK2A1, MLH3, MAPK3, EZH2, FOXO3, CCND1, FH, ROS1, ZNF638, MNX1, WSCD2, CYP2A13, THBS2, SDHC, PAK3, SRSF7, NOTCH2, ABCC2, SF3B1, BRCA1, GAB2, KLF4, ESR2, BCL3, LYN, PBRM1, CTNNB1, MYBL2, MS4A1, CLSPN, FCGR1A, TRIM58, B2M, MET, MYD88, SVEP1, C1QA, HDAC9, ATP1A1, G3BP2, FAM135B, KDM5C, H4C9, ALB, GRM3, RECQL4, HGF, PIK3CG, SLC22A16, ZBTB16, GLI3, KAT6A, PRKAR1A, TOP1, CHD9, OR4C6, NOTCH4, SPEN, EPHA4, RAD51D, TNPO1, FKBP5, PLAC8, DYSF, DEK, SMARCB1, AKT2, LIFR, NCAM2, EP300, HOXD11, IKZF3

Column: Table_2.xlsx-Supplementary_Table_2-Unnamed_7
Caption: ADx-ARMS kit (Amoy Diagnostics, Xiamen, China), which is designed to identify a total of **2**  Click here for additional data file
Genes (119): FCGR2B, TRIO, DNMT1, MITF, CIC, NPM1, CCND1, SYNCRIP, ADAMTS5, NUP98, ERBB4, TERT, CYP2C19, AMOT, CDK8, XRCC2, THRAP3, IL1RAPL1, GSK3B, PCSK6, FAT2, ADGRL2, ESR1, CTLA4, AKT3, PTPRB, SMURF2, KDM6A, TOP2B, ZNF750, RAC1, KAT6B, RAF1, SMARCE1, CHFR, PRDM16, CRTC1, HECW1, SLC67A1, TOP2A, UGT1A1, BRCA2, ELF3, ZC3H11A, MCC, FLCN, FOXQ1, NBN, C1S, IFITM3, PRKN, SPOP, NFE2L2, CLTC, ELOC, IL7R, MSH2, LZTS1, PHF1, SDHD, RUNX2, ETS1, PCK1, COL5A1, GALNT12, EBF1, MRTFA, RSPO2, ROBO2, RNASEL, ARAP3, BCL9, GABRA6, KIF5B, MAP3K1, EPHA7, DAXX, PSG2, SSX1, BAP1, CDH23, POM121, SYK, AMER1, ASH1L, GMPS, WASF3, SFPQ, INPPL1, HLF, HOXD13, EPAS1, HNF1A, ATP2B3, FLG, PTCH1, PIK3R1, BRD2, ATM, OR5L2, CCND2, CCT3, DHX35, MPO, NR2F2, NCF2, KLHL6, SEMA6A, CD74, PLAG1, MTOR, MYH10, ABCG2, TUBB3, CARD11, NTRK1, WWOX, H2AC16, REL

Column: Table_2.xlsx-Supplementary_Table_2-Unnamed_8
Caption: ADx-ARMS kit (Amoy Diagnostics, Xiamen, China), which is designed to identify a total of **2**  Click here for additional data file
Genes (118): ATR, FGFR2, EGFR, ERCC1, GSTM5, BRD4, IL21R, KDR, ABRAXAS1, LPP, XRCC3, CHI3L1, WDR90, MLH1, CASP1, TP53BP1, FLT1, ASMTL, OBSCN, UMPS, NFE2L3, RAC2, TJP1, NTRK2, TBX3, ACACA, RXRA, GATA2, KIT, POM121L12, PIK3R2, PSIP1, TUSC3, ZFP36L1, NCF4, FRG1, PLCB1, SGCZ, PDGFRA, FCRL4, SPRR3, NCOR1, CYP2C8, SLC22A2, PTCH2, KCNJ5, COL5A2, SERPINB3, CNOT3, ETV1, ELF4, ARFGEF1, TFDP1, SMO, MYH11, INPP4B, RARA, PARP1, EPCAM, PCSK7, NUTM2A, MSH3, MCM3, CRYBG3, CCND3, FBXW7, HOXB13, GATA3, WWP1, BCLAF1, GNA12, DOCK2, ALK, EPHB1, HMCN1, STAG1, SNCAIP, SYNE1, ZNF804B, MACF1, CCT5, IGF2, DHX9, ECT2L, CREBBP, ADCY1, NR4A2, TCERG1, RNF43, FLI1, HERC2, CDK13, BARD1, HSD3B1, TP53, CTNNA2, ANGPT1, KLK1, BAZ2B, MSH4, BRD3, MAPK1, PIK3C2A, RELN, SERP2, ROBO3, NRAS, H2AC17, OR6F1, TRPC5, PDCD1LG2, DDR1, CDKN1A, C3orf70, PREX2, SLC34A2, IRF4, PTPRD

Column: Table_2.xlsx-Supplementary_Table_2-Unnamed_9
Caption: ADx-ARMS kit (Amoy Diagnostics, Xiamen, China), which is designed to identify a total of **2**  Click here for additional data file
Genes (117): RYR1, TERT, PLCG1, NCK1, FCGR2A, OGDH, GFRAL, CYP2D6, WWP2, FANCA, CHD1, MYH14, IL6, ANK3, IRF6, BRSK1, CNOT4, FLT3, PRF1, MLH3, PASK, CHN1, TAF1, CRKL, CASQ2, ROCK1, RB1, TRRAP, SLC22A3, TXNIP, TP63, SERPINA7, NRP2, TFDP2, MAD1L1, CTNND1, KRTAP5-5, STAT1, AFF1, TENT5C, HRAS, TCF12, PMS1, PTPRF, IGF2R, ATRX, IRF2, GNA11, NIN, MSN, PIK3C2B, APC, ROS1, ZNF814, POTEG, P2RY8, RAD21, WDTC1, ARFGEF2, PDCD1, ACIN1, CCT6B, COL5A3, RFC1, HEY1, TCF7L2, EML4, TLE1, GNA13, ZFHX3, MAX, NSD1, FLNC, SNTG1, CDKN1B, SPSB4, HNRNPDL, KCNQ2, LSMEM1, MDH2, KEAP1, FGF10, MSH6, ERCC3, BBS9, FRMPD4, NDUFA13, ELL, EPHB4, DOCK7, ZFP36L2, FGFR3, GSTP1, SOX2, EEF1A1, PSMB1, TP73, ASPM, MAML2, SERPINB4, PDGFRA, BCL2, BCORL1, MLLT3, EPHA2, NTRK3, LRP2, BRIP1, ETV5, CSF1, CCNE1, PTEN, HSD3B2, DDR2, DIAPH1, UPF3B, SH3PXD2A

Column: Table_2.xlsx-Supplementary_Table_2-Unnamed_10
Caption: ADx-ARMS kit (Amoy Diagnostics, Xiamen, China), which is designed to identify a total of **2**  Click here for additional data file
Genes (117): BCAS1, NTHL1, ASTN1, KMT2A, XBP1, FLT4, SETD2, MAGI2, PSMB5, RPS6KB1, TET2, MET, ETV6, PDGFRB, GIGYF1, CNTN1, GUSB, RPGR, TYMS, PMS2, BCR, TLL2, IGLL5, AFF2, NRXN1, CSF3R, PTPN11, C8orf34, MTOR, CHD1L, USH2A, RAF1, NKX3-1, TFE3, FANCC, EPOR, BCL2L1, NF1, ITGB3, RBM10, GNG2, CBLB, PLCG2, MLLT6, STAT5A, TPM3, CYP3A4, FLT3, SNX29, RGS3, FMN2, EGR3, COPS2, NSD2, ERG, AURKA, DICER1, BRWD1, HSP90AB1, TAF15, MCL1, IRS2, PDCD11, FGF14, CSF1R, CD22, SPTA1, FUS, RYR2, OMD, SETBP1, DOT1L, ZFPM2, MECOM, CDKN2A, CD274, RAD54B, PDGFRA, TSHR, NCOA2, CIITA, ARHGAP26, PALB2, BRINP3, POU2AF1, LRP4, AR, GNAQ, ANKRD27, HOXA11, PTPRJ, P4HB, TCF3, PIK3C2G, HSP90AA1, H2BC5, KDM2B, KIT, HIP1, PRKAA1, ACTB, MYH9, FCGR3A, CUX1, SHH, BTK, PAX3, ZMAT3, SLCO1B3, SOX9, EPHA3, L3MBTL1, TSC1, IL6ST, ELMO1, DIS3L2, MSR1

Column: Table_1.xlsx-Supplementary_Table_1-Unnamed_2
Caption: (cfDNA) were available for targeted sequencing of genomic alterations using commercial gene panels ( **Supplementary Tables 1**)  Click here for additional data file
Genes (91): RPA1, ATF1, MRE11, EGFR, CDKN2B, CCND3, H3-5, FGF4, PNRC1, AXL, PTEN, PIK3R2, NSD1, KDR, CHEK2, TSC1, ABL1, GREM1, EGFL7, PIK3CG, STAG2, SDHAF2, SETD2, FLT1, PIK3C2B, MAPK1, FANCG, FUBP1, EMSY, TAF1, RAC1, INHBA, NOTCH1, H3C2, REL, MSH2, H3C12, GATA3, NF1, CREBBP, GATA6, FGF19, BCL2L1, TET2, ESR1, MAP2K1, TRPC5, ARAF, NEB, IDH1, RAD54L, DIS3, SPEN, HRAS, CDK8, MAGI2, BARD1, PDCD1, FCGR2B, JAK1, CSF1R, ERBB4, FGF6, TNFSF11, RAF1, BRAF, IDH2, BLM, CYP2D6, AKT1, SMAD4, VTCN1, BRIP1, CDH18, YAP1, MYC, CUL4B, SMARCD1, MTOR, MEF2B, EPCAM, PRDM1, AKT3, NTRK3, SHQ1, KDM5A, BTK, PAK5, KMT2D, IGF1, STAT5A

Column: Table_1.xlsx-Supplementary_Table_1-Unnamed_3
Caption: (cfDNA) were available for targeted sequencing of genomic alterations using commercial gene panels ( **Supplementary Tables 1**)  Click here for additional data file
Genes (86): ESR1, TOP1, STAT5B, GID4, INPP4A, EPHA2, KDM6A, GRIN2A, RET, PALB2, EP300, RAF1, H3C14, RARA, BMPR1A, PDGFRA, FGF3, PREX2, PTK2, MSH2, DDR2, MAP3K13, NFE2L2, KEAP1, CDK4, FGFR1, HSD3B1, MALT1, FYN, FGF10, CALR, MYC, IGF1R, SLIT2, B2M, NOTCH2, FANCI, EGFR, CXCR4, PDCD1LG2, POLD1, TBX3, BRCA1, PIK3C2G, MSH6, TSC2, ERCC1, FGF7, ARFRP1, NEGR1, TGFBR1, ATM, PIK3R1, HDAC1, NTHL1, U2AF1, EWSR1, MYCL, CDKN2C, CARD11, CCNE1, PIK3R3, SMO, MEN1, IDH2, RPS6KA4, STK11, RAD21, H3C3, YES1, CHUK, CSMD3, DNAJB1, SPOP, ALK, ABL2, BCL2L11, JAK2, FLT3, PTPRD, MAPK3, SDHB, KRAS, SMAD4, CCN6, CSF3R

Column: Table_1.xlsx-Supplementary_Table_1-Unnamed_4
Caption: (cfDNA) were available for targeted sequencing of genomic alterations using commercial gene panels ( **Supplementary Tables 1**)  Click here for additional data file
Genes (87): INPP4B, PMS2, KDR, HDAC2, SMARCA4, PARP1, LATS1, EIF1AX, JAK3, DPYD, SLX4, ERCC2, PRKAR1A, PTPRT, TBX3, RB1, FGFR1, BCOR, H3C13, UGT1A1, POLE, MSH3, RPS6KB2, RAD50, NOTCH1, FANCA, BACH1, MAX, CYLD, ATR, HSP90AA1, CTCF, FGFR2, FGF4, ROS1, ZBTB2, NOTCH3, TSHR, H3-5, SDHC, CASP8, BCL2L2, JAK1, CDK6, GLI1, EPHA3, FANCL, WRN, PIK3CA, MET, NF1, KEL, STK11, H3C4, PTPN11, SPTA1, GABRA6, PIK3C3, ARID1A, MYCN, CD274, RHEB, GRM3, ABRAXAS1, FGF12, PDGFRA, CTNNB1, TOP2A, FLT4, DNMT1, RANBP2, CEBPA, NTRK1, TCF3, MAP2K1, BRCA2, MTOR, SNCAIP, APC, ALOX12B, TGFBR2, CARD11, CIC, IGF2, PIM1, BRAF, EZH2

Column: Table_1.xlsx-Supplementary_Table_1-Unnamed_5
Caption: (cfDNA) were available for targeted sequencing of genomic alterations using commercial gene panels ( **Supplementary Tables 1**)  Click here for additional data file
Genes (91): EGFR, NRAS, EIF4A2, TIPARP, HGF, CTLA4, KIT, PARP2, BLM, RAD50, ATRX, JAK2, RAD51, STK40, U2AF1, RPTOR, NOTCH4, AMER1, SRC, CBL, CENPA, CD276, CDK12, H3C6, CYP17A1, LATS2, PDGFRB, GALNT12, H3-4, FGFR3, NOTCH1, FANCA, INSR, RBM10, AR, MET, NTRK2, FGFR2, COP1, SMAD2, VEGFA, CDKN1A, SOX2, KEAP1, EPHA5, TERT, PTPRD, RHOA, BRCA1, SOCS1, PRKCI, FOXA1, IKBKE, MAP2K2, CYP2D6, ACVR1, HDAC4, IKZF1, TP53, GSK3B, CCND1, PLCG2, SDHD, PDGFRA, POM121L12, MUTYH, FANCM, CASP8, PIK3CA, DNMT3A, BAP1, ZFHX3, RARA, MCL1, WT1, ERCC3, TCF7L2, JUN, FGF14, ARID1B, BCL6, TOP2A, GNA11, MSH6, POLD1, ICOSLG, FANCI, MYD88, MGA, NF2, PTCH1

Column: Table_1.xlsx-Supplementary_Table_1-Unnamed_6
Caption: (cfDNA) were available for targeted sequencing of genomic alterations using commercial gene panels ( **Supplementary Tables 1**)  Click here for additional data file
Genes (91): FAT3, CHD1, FLT1, TGFBR2, IRF2, SETD2, PTPRS, H3C7, NRAS, BRAF, FGF19, SOX10, CD79A, H1-2, HLA-A, BARD1, TENT5C, TP53, BRCA2, CD74, KLF4, PDGFRB, GNA13, ARID2, MST1, GATA1, TMEM127, FOXL2, ACVR1B, KIT, ZNF217, ERCC4, PPM1D, FAS, CDKN1B, BCOR, AURKA, POLE, MITF, SMAD3, MDC1, RET, HGF, MAP2K4, RAD51B, PDK1, ANKRD11, NPM1, RASA1, CRBN, IKZF1, PRKDC, CCND1, MYC, NTRK3, RICTOR, SRSF2, PLK2, ARAF, DAXX, MYOD1, ARID1A, RUNX1, FANCC, IL7R, DNMT3B, PARP3, CBFB, ID3, CTNNA1, NRG1, TP63, MEN1, VEGFA, KAT6A, EIF4E, XIAP, LMO1, ERBB2, KDR, EPHA7, NFE2L2, SUFU, VEGFB, PIK3CB, DIS3, GSTM1, CDKN1A, PTEN, FGFR3, SOX9

Column: Table_1.xlsx-Supplementary_Table_1-Unnamed_7
Caption: (cfDNA) were available for targeted sequencing of genomic alterations using commercial gene panels ( **Supplementary Tables 1**)  Click here for additional data file
Genes (89): POM121L12, BRCA1, XPO1, HNF1A, NR4A3, PIK3CD, IRF4, TMPRSS2, CD79B, ELOC, FAT1, APC, DOT1L, SMAD4, IDH1, GSTT1, H3C2, FGF23, ARID5B, PARP4, AURKB, CDKN2A, ATM, STAG2, TRAF2, BCORL1, PTPRT, IL10, GNAQ, MDM2, RIT1, KMT2D, ZNF703, KLHL6, RAD51C, SOX17, ERCC5, MST1R, SF3B1, TSC1, SUZ12, CDKN1B, DCUN1D1, RUNX1T1, PMAIP1, KIT, FOXO1, GATA2, PIK3C2G, MAP3K1, RB1, TP53, BRD4, NRG1, CTNNB1, CCNE1, PRKN, VEGFC, SPOP, FLT3, CBL, CREBBP, CDK4, MLH1, RNF43, CHD2, MET, FGFR4, ADGRA2, NUP93, KDM5A, BBC3, VEGFB, EPHB1, ERBB2, PDPK1, NTRK1, LRP1B, PPP2R1A, H3C8, NBN, FANCD2, DNMT3A, NFKBIA, INHBA, MYCN, FBXW7, ERBB3, H1-2

Column: Table_1.xlsx-Supplementary_Table_1-Unnamed_8
Caption: (cfDNA) were available for targeted sequencing of genomic alterations using commercial gene panels ( **Supplementary Tables 1**)  Click here for additional data file
Genes (91): SPTA1, CHEK1, CUL3, RBM10, H3C10, MLH1, AXIN1, QKI, H3-3A, CHD4, KRAS, PAK1, KDM5C, IL7R, SYK, TERT, MDM4, IRS1, NRAS, LYN, RET, MAP3K13, MTOR, RNF43, TRAF7, BCR, PAX5, MLH3, FAT3, GATA3, ROS1, KMT2A, RYBP, XRCC2, NAV3, SMARCA4, ZNRF3, BRIP1, DDR2, H2BC5, CD274, NTRK2, ERG, E2F3, TP63, CDKN2A, TSC2, FLT4, NKX2-1, PIK3C3, VEGFC, ERBB2, BRCA2, TNFAIP3, CDKN1C, PGR, IDH2, RAD51D, SOX2, BCL10, PIK3CG, APCDD1, SH2B3, PPP2R1A, H3C8, ERBB4, GNAS, AKT1, AXL, FOXP1, DPYD, FANCE, CRKL, NTRK1, FGF3, FGF19, FH, ATR, HNF1B, ASXL1, EMSY, PRSS8, CDC73, CCND1, PPP2R2A, STAT3, NCOA3, VHL, HRAS, PMS1, JAK1

Column: Table_1.xlsx-Supplementary_Table_1-Unnamed_9
Caption: (cfDNA) were available for targeted sequencing of genomic alterations using commercial gene panels ( **Supplementary Tables 1**)  Click here for additional data file
Genes (92): MAP3K14, ERBB3, BRAF, H3C1, IDH1, BCL2L11, IRS2, CHEK2, CHEK1, PBRM1, RECQL4, FANCF, BTG1, IFNGR1, EP300, PTCH1, GATA2, PIK3CA, TRRAP, H3-3B, GPS2, PRKDC, CD74, FLCN, NCOR1, RAD54L, BIRC3, PPP6C, EGFR, AR, PIK3R1, FGF3, NBN, NTRK3, ASXL2, BCL2, B2M, MUTYH, NRG1, TET1, ESR1, MRE11, SH2D1A, PAK3, GATA4, RAD52, KMT2C, CRLF2, CTNNB1, TRIM58, H3C11, RUNX1, FRS2, MAP2K1, INHA, VHL, SMARCB1, LRP1B, SOX9, TACC3, RAB35, STAT4, SRC, FGF4, DICER1, AKT2, ZRSR2, PMS2, HOXB13, LZTR1, MED12, PHOX2B, XRCC3, CUL4A, AXIN2, ERRFI1, BRINP3, KDM6A, SDHA, TNFRSF14, FBXW7, NTRK2, CDH1, HRAS, MPL, NKX3-1, YES1, CDKN2A, CCND2, ROS1, JAK2, EED
